Paper: PMC10881519
Source: Rummagene, which extracts columns of genes from supplementary tables. Genes are given as human symbols even where the study used another organism, and not in the table's order.

Column: 41598_2024_Article_54222.nxml-Table_1-id
Genes (34): ACAD11, C19orf47, CADM1, CD24, CDH11, CDK1, COL11A2, COL4A3, COL5A2, CPT1B, EIF4A1, EIF4E3, FOLR1, GM2A, HJURP, KCNMA1, LOX, MYOC, MYOM2, NUF2, PAPSS1, PFKFB2, PHKA1, RRAD, SCD, SDC3, SERPINE2, SERPINH1, SGCA, SLC29A2, SQLE, TYROBP, UNC5B, ZC3HAV1
